Gene lists read by software from the paper's tables and supplementary files (Rummagene). Names were converted to human gene symbols, whatever the organism studied; row order is not kept.

Genes (63): ADAM12 AREG BGN BMP1 CALD1 CDH11 CDH6 COL12A1 COL1A1 COL1A2 COL3A1 COL4A1 COL4A2 COL5A1 COL5A2 COL6A3 COMP CRLF1 ECM1 ECM2 ELN FAP FAS FBN1 FBN2 FN1 FOXC2 GADD45A IGFBP3 INHBA ITGA2 ITGA5 LAMA2 LAMA3 LOXL2 LRP1 MCM7 MFAP5 MMP14 MSX1 MXRA5 NID2 PCOLCE PCOLCE2 PLAUR PLOD1 PLOD3 POSTN PTHLH PVR QSOX1 SAT1 SERPINH1 SLIT3 SPP1 TGFB1 TGFBI THBS1 THBS2 TNFAIP3 TPM1 VCAN VEGFA
Column: 109_2023_2370_MOESM1_ESM.docx-0-Gene_Hallmark_EMT
Caption: from 111 participants, and immunohistochemistry was performed on samples from 36 participants (Supplementary Table **S1**)  Supplementary file1 (DOCX 1759 KB)

Paper: PMC10560177
